Gene lists read by software from the paper's tables and supplementary files (Rummagene). Names were converted to human gene symbols, whatever the organism studied; row order is not kept.

Genes (26): SETD1A, TNC, EHMT2, XDH, KDM5C, KDM7A, PHF8, GAPDH, CHD1, TAF3, KDM4A, ARNT, KDM5A, ANXA3, JMJD8, STOX1, CCZ1B, ATXN1, BMP5, SETD3, CDKN1A, TNFSF9, WT1, IL6R, SETD1B, BMERB1
Column: 41420_2022_1284_MOESM6_ESM.xls-Sequences_of_PCR_primers-Supplementary_Table_4_Sequences_of_PCR_primers_used_in_the_study
Caption: control in qRT-PCR. Primer sequences for qRT-PCR are available in the in Supplementary Table **4**  Supplementary Table 4

Paper: PMC9780362
